Gene lists read by software from the paper's tables and supplementary files (Rummagene). Names were converted to human gene symbols, whatever the organism studied; row order is not kept.

Genes (76): EIF5B, RNF168, GUCY1A2, SGPL1, FOXP2, EGF, ESR1, RBBP8, E4F1, CYP1A1, GTF3C2, ELOF1, GNA11, RPS6KA2, HDAC4, EPHA7, MAK, CRH, GPHN, NKX2-1, EGR2, MYO6, EPHA4, GSX2, E2F1, EYA3, KANK2, FUZ, PER1, HMG20B, ERBB4, PRPS2, HRAS, EPAS1, RAF1, LIPG, DUSP22, ENPP1, GZF1, CDKN2A, GTF2H1, ELANE, EIF2AK4, RFC3, CITED1, SFRP2, FOXL2, MRTFA, EBF4, EDC3, SP3, NACA, HIP1, PINK1, FUBP1, DGKH, MLXIPL, FKBP4, GTF2F2, CNIH2, GTF2B, GTF2IRD2B, PBX1, FGD4, MYOCD, MED30, MEF2C, COPS5, FZD4, TNIK, CCNQ, COL2A1, IGF1R, EOMES, PBX4, DICER1
Column: cb500018s_si_002.xls-Supplemental_Table_4-Unnamed_75
Caption: cb500018s_si_002.xls

Genes (74): EPHB4, COL9A3, LPAR3, GZF1, GTF3C2, MEF2C, ROR2, DISP1, KCNIP3, GAPVD1, ESR1, MLXIPL, CDKN2C, GTF2H1, SIN3A, FZD4, PDGFA, INPP5B, EPHA5, DACH2, GTF2B, E4F1, ESRRA, NCBP2, PCBD2, HMX3, EGF, FOXP1, EBF4, HUS1, CPEB1, HINFP, NR3C1, REST, EIF3E, GSTA4, ILF2, FKBPL, EPHA3, STRN3, HMG20B, MYOCD, TRIM24, MITF, ELL, CNN2, ERCC2, GPHN, CRHR1, RFC4, MBNL1, FOXQ1, GTF2F2, EPAS1, RPL13A, CLK1, FGFR3, EFNA5, HDAC1, E2F1, NPAT, PSPH, SHC2, ENPP1, NACA, PKIG, DIDO1, GTF2IRD2B, TNK2, RYK, EZH2, MYO6, HTRA1, EGR2
Column: cb500018s_si_002.xls-Supplemental_Table_4-Unnamed_76
Caption: cb500018s_si_002.xls

Genes (78): IPPK, EIF5B, MITF, INPP5K, DIXDC1, PML, NCOA6, FAM120B, GLI3, EPHA3, MYOCD, LRP5, EOMES, HOXD10, EBF4, FICD, SGK3, FZD4, EIF2AK1, NCOR2, GTF2F2, NECTIN2, FLT3, RXRA, CRK, CSGALNACT1, EGR3, RNF128, PDGFRA, HDAC4, GSTK1, COPB2, NR3C1, RPS6KA2, TXK, FLNA, HDAC1, ENTPD5, HOXA6, TBL1XR1, HYAL2, EPHA4, PKN3, E4F1, DMRTA1, KCNQ1, FBXL14, TRIM24, MRTFA, MYO6, PHF5A, GTF2IRD2B, GTF3C2, GAPVD1, F11R, EPHA7, MCOLN3, ELOF1, EGR2, SIRT7, ERCC5, CNR1, HMX3, CDT1, CLK2, NUPR1, EPRS1, DCAKD, GZF1, EGF, IDH2, SLC2A8, ESRRB, GTF2H1, NACA, FOXQ1, GTPBP2, GAS1
Column: cb500018s_si_002.xls-Supplemental_Table_4-Unnamed_77
Caption: cb500018s_si_002.xls

Genes (81): FUBP1, MAP3K1, PHF8, SFRP1, HOXA6, GTF2H1, GTPBP2, NEDD4L, GFI1, TGFBR1, ETNK2, GABARAPL2, ELANE, SALL4, CRYM, EIF2AK1, IGF1R, HOXD10, MRTFA, CPSF6, EPHA4, SLIT2, FKBP4, HOXD13, KEAP1, EIF3E, FBXL2, ERBB4, DLG4, TBX6, EPHB4, EPHA5, DCK, P2RY1, UBB, FOXC1, FN1, CFP, GTF2IRD2B, HDAC9, IRAK2, CTHRC1, CCNQ, RNF168, EGR2, POU4F1, HINFP, SMURF1, ELOVL5, NFIA, EDC3, NACA, DPF1, CNTN6, IPPK, HDAC4, RYK, EIF2AK4, EBF4, EOMES, MEF2C, PAX6, PLK4, RAF1, TXK, GRB10, NCBP2, MYOCD, ERRFI1, MLXIPL, CNR1, HBS1L, EGR3, IDH3A, FBN1, GZF1, QTMAN, GTF3C2, PDK1, GUCY1A2, GAS1
Column: cb500018s_si_002.xls-Supplemental_Table_4-Unnamed_78
Caption: cb500018s_si_002.xls

Genes (76): RPL13A, IRAK2, CNTNAP2, DCLRE1A, ITPKA, GFI1, DLL4, MYO6, COMT, NCOR2, E2F1, GUCY1A2, MLXIPL, NKAP, PRAME, MAPK1, EIF3J, TCF4, PAX6, EPAS1, POLE4, GTF2H1, SGK3, ERBB4, SULF2, GCHFR, MEIG1, HOXD13, EIF3E, GTF2F2, HELLS, UBC, FBXL5, PIM2, HRAS, EPRS1, RGMB, HOXD10, FGFR3, NACA, GZF1, EPHA7, NKX2-1, IGFBP5, GTF2IRD2B, HDAC9, CHAF1B, SMARCA2, EGR3, CPT1A, CYP26B1, ELL, PDK2, TLK1, GUCY2D, SATB1, FOXJ3, GAR1, NCOA6, FUT1, PBX1, EOMES, ESPN, NCBP2, FKBPL, SMC5, ERCC2, HDAC1, IGF1R, GTF3C2, GIT2, EIF2AK1, CTSC, EGF, LEF1, EZH2
Column: cb500018s_si_002.xls-Supplemental_Table_4-Unnamed_79
Caption: cb500018s_si_002.xls

Genes (76): PITX3, EGR2, HES2, HYAL2, EPRS1, FBN1, GTF2H1, EPHA3, GLG1, ELL, METTL8, HSPA8, COPS5, NCOA6, HDAC4, ERCC3, FBXO25, TNIK, STK32B, LRP5, MDFIC, EHD1, PGF, TGFBR1, POFUT3, CNTNAP3, EPAS1, TCF7L1, EIF5B, DAB2, PBX4, NPAT, EPHB4, GIT2, HBS1L, GZF1, ESR1, FLNA, KATNA1, ROBO3, IL23R, ERCC2, SNX6, HDAC1, MYOCD, FLT3, CXCR5, MYO6, EIF3E, CHD2, TFDP2, ELOF1, FGD4, NKX2-1, ERBB4, CRP, POLI, DMPK, HELLS, NCBP2, FOXL2, KDR, RXRA, PRMT2, DCP2, E4F1, GFI1, GTF3C2, NGFR, EIF3J, GUCY2D, PBRM1, NFIA, INPP5B, HOXD13, SATB2
Column: cb500018s_si_002.xls-Supplemental_Table_4-Unnamed_80
Caption: cb500018s_si_002.xls

Genes (76): ID4, ERRFI1, HRAS, TFAP2A, HBS1L, HSPA8, ESRRB, TGFBR1, FN1, HADHA, MAPK15, FGF19, NFIA, ELOF1, CYP1A1, PASK, EIF1, INPP5K, CSGALNACT1, NR3C1, ERCC6, PLAGL1, HES4, FOXC1, EPHA4, HTATSF1, CHD5, STK32C, PBX1, HDAC9, GLG1, THAP1, KCNJ11, EOMES, ERCC2, FBXO43, INPP5B, NACA, DOCK5, MITF, GZF1, GUCY1A2, POLN, FLNA, GLI3, EPRS1, COL2A1, EGR3, PCBD2, ENPP1, EBF4, ERBB4, ELL, SOX17, SALL4, EIF5B, PRMT5, HELLS, PML, DEGS2, FUT3, ROPN1B, KSR1, HES2, TNK2, NCOA6, NKX2-1, SFPQ, FOXP1, GEMIN4, GIT2, HDAC4, DACH2, MYOCD, CPEB1, MMP10
Column: cb500018s_si_002.xls-Supplemental_Table_4-Unnamed_81
Caption: cb500018s_si_002.xls

Genes (76): FLT3, FBXO9, STK40, ESCO1, LHPP, MXI1, HELLS, PHF5A, DICER1, FOXJ3, ETNK2, POLR1B, TGFBRAP1, GLRX2, ESR1, CPT1A, CHN1, HYAL2, CYP26B1, ERCC2, HAT1, EPAS1, EIF3E, RUNX1T1, FGFR3, HES4, GFI1, PATL2, ELOF1, EDC3, FUT8, SATB1, IPPK, CTHRC1, HTATSF1, GLI3, HLCS, TIPIN, ERBB4, CRABP1, MDFIC, ERCC3, PCNA, FOXP2, ERCC5, NFIA, ELANE, DST, EZH2, ILF2, POU4F1, TGIF1, POLE4, ENPP1, GNG7, NPAT, FUT1, IGF1R, EOMES, RASD1, PAX6, HES6, INPP5K, HDAC1, NACA, SOX7, SFRP1, NKX2-1, KDR, EIF2AK1, NR3C1, NCBP2, TOLLIP, EPHA5, MRTFA, HDAC9
Column: cb500018s_si_002.xls-Supplemental_Table_4-Unnamed_82
Caption: cb500018s_si_002.xls

Genes (77): ESRRB, FKBP4, PDGFRA, NCOA6, GLI3, MYO6, GRM3, PRMT2, NKX2-1, TRIM24, ERAP2, STYK1, SATB2, PTPA, IQSEC1, KIF11, FBN1, ELL, GALNT11, DLG4, TGIF1, TIPRL, RBBP8, EIF2AK4, DIDO1, NCBP2, ID4, FMNL1, POFUT3, ERRFI1, FAR2, ESCO2, KANK2, FBXW2, HELLS, ILF2, ENPP1, HGSNAT, PAWR, HRAS, ERBB4, CRHR1, PHF8, NELFCD, HES6, DTX2, PBX1, SP3, NRCAM, HES2, EGF, GNG7, ELOVL5, POLR3A, NR3C1, ERCC3, NPAT, HLCS, MEF2C, FOXQ1, EPHA3, EPAS1, SCARB1, CRADD, FOXL2, IRAK2, ERCC2, GLRX2, DAB2, IL23R, HDAC4, ERCC6, LIPG, ENTPD5, CIRBP, SFRP2, HIC1
Column: cb500018s_si_002.xls-Supplemental_Table_4-Unnamed_83
Caption: cb500018s_si_002.xls

Genes (76): NTNG1, ESPN, TLE1, GNG7, GLRX2, NPAT, FN1, DLL4, SFPQ, LPAR3, KIF26B, IRAK2, FBXO43, SIN3A, REST, CRH, ERCC3, PBXIP1, EPHA4, HES2, TXK, FLT3, HIC1, EOMES, HES4, CRK, SCUBE1, ESR1, DCLRE1A, ERCC5, DACH2, MLXIPL, NR3C1, MYOCD, HRAS, TP53BP2, IGF1R, GPSM2, FUT3, TRIM71, FZD4, CITED1, KCNIP3, PBX4, GTF2H1, PIM2, FGFR3, FBXW5, ETNK2, DMGDH, STRN3, GANAB, ERCC2, DUSP22, FOXP1, HINFP, PRMT2, NAPB, PHF8, HSPA4, ERCC6, HS2ST1, PAX6, KANK2, ENTPD5, HDAC9, TGFBR1, ELOF1, EGR2, EIF3E, NCOA6, ILF2, PRIM1, NFIA, KDR, EPHA5
Column: cb500018s_si_002.xls-Supplemental_Table_4-Unnamed_84
Caption: cb500018s_si_002.xls

Genes (74): HSPA4, ERCC3, TBL1XR1, SFRP1, ERCC5, ESRRA, EGR3, FOXC1, PRPS2, FOXP2, FUT8, GCNT2, GPSM2, EZH2, CRYM, NKX2-1, EFNA5, EPRS1, CLK1, KEAP1, IL23R, DMRTA1, NR3C1, FGD4, NCBP2, DGKH, PBX1, FGF19, PCBD2, EPHA5, KIF6, TLE4, HES4, ENPP1, KCNIP3, HIP1, EOMES, HSPA6, INPP5K, NTNG2, MXI1, PLCD3, ESR1, RGMB, HDAC4, NCOA6, EPHB4, HS3ST3A1, P2RX4, HOXD10, GPBP1L1, NFIA, HINFP, CRHR1, RNF128, ERCC6, KSR1, EPAS1, TPX2, FICD, MAK, GAS7, GRB10, PITX3, ITSN1, TLK1, PCGF6, UBB, DAZAP1, EIF5B, SIRT7, HES6, PRKAG2, HELLS
Column: cb500018s_si_002.xls-Supplemental_Table_4-Unnamed_85
Caption: cb500018s_si_002.xls

Genes (75): KHSRP, HIC1, PHF5A, PSPH, GALNT11, HSPA8, GRB10, PRKCG, ERCC6, ETNK2, SFRP2, FGFR3, PTK2, KEAP1, KSR1, PER1, EPAS1, EPRS1, NPAT, FBN1, PLAGL1, ILF2, HIP1, CLK2, MYOCD, ESR1, PBX4, HOXD13, TBX6, GNA11, UBC, JAG1, RNF168, NEDD4L, ESRRA, NKX2-1, ENTPD5, ERAP2, ESCO1, ELL, TRIM24, DPF1, SMARCA2, GRM3, GFI1, TNIK, PAX6, CRK, DAB2, IQGAP1, TRIAP1, PAFAH1B1, SLC2A1, DGCR6, RLF, HSPA6, FZD4, HMG20B, FOXJ3, NCOR2, PDGFA, FOXQ1, GSX2, MAP3K1, FIGN, EGF, HES6, IGF1R, ERBB4, EIF2AK1, LHPP, ESRRB, DIAPH1, HES2, PASK
Column: cb500018s_si_002.xls-Supplemental_Table_4-Unnamed_86
Caption: cb500018s_si_002.xls

Genes (75): PAX6, GAL, ERBB4, KHSRP, ERRFI1, ESRRB, POU4F1, NDRG2, GNMT, YWHAE, PCBD2, PER1, TCF4, EIF2AK4, SIN3A, EOMES, FKBP4, SNX6, GANAB, HSPA8, IRAK2, RPL13A, ILF2, HINFP, LIPG, CTHRC1, DSE, PKIG, ERCC2, FGF19, DACH2, PRKG1, IGF1R, EPRS1, GTF2B, FZD4, PBX1, DICER1, HES4, TSC22D3, MAP4K5, HIC1, SLIT2, UBB, KLF13, HRAS, HMG20B, PAWR, CNN2, NPAT, KTI12, TNK2, DPM3, EZH2, NKX2-1, PHF8, ESCO2, FICD, ESRRA, NECTIN2, ETV5, GRM3, KANK2, FAR2, NACA, HMX3, NR3C1, PTPRJ, INPP5K, EIF3E, FOXL2, ELOF1, HDAC1, RNF187, GLI3
Column: cb500018s_si_002.xls-Supplemental_Table_4-Unnamed_87
Caption: cb500018s_si_002.xls

Genes (74): LEF1, JAG1, DSC3, ERCC2, KLF13, KDR, LARS2, IPPK, CXCR5, GLRX2, EPAS1, SNRPC, UBC, RAB3GAP1, FKBP4, ESRRB, DICER1, ESCO1, EOMES, ERBB4, ESR1, SOX17, P2RX4, GNPNAT1, TCF7L1, IQGAP1, PBX1, FGFR3, TRIM24, GAS7, PDGFA, HDAC1, PKIG, GAR1, ROR2, DISP1, LPAR3, NCBP2, PRKG2, PML, NHS, HIC1, PAX6, EYA3, E2F1, IGF1R, NR3C1, HOXA6, PBX4, FBN1, ZFYVE9, HYAL2, PRMT2, ETNK2, HES6, HSPA4, CNR1, FLT3, ELL, ELMO1, ERCC3, ILF2, GTF2F2, FOXP1, NLGN1, UBB, HINFP, HIP1, MAPK1, RXRA, PIM2, SIRT7, EXOC4, HMX3
Column: cb500018s_si_002.xls-Supplemental_Table_4-Unnamed_88
Caption: cb500018s_si_002.xls

Genes (70): DLG4, UBE2L3, FBXO43, FKBPL, TXK, ILF2, HYAL2, SMARCA2, SOX7, P2RY1, ERCC2, HOXD10, ERCC6, PDGFA, REST, RRN3, E4F1, FOXP2, HMG20B, ETV6, SALL4, ELOF1, DUSP16, COG3, NCOR2, PITX3, MAK, EPAS1, IRAK2, IPPK, HOXA6, PDGFRA, HIP1, DIXDC1, RAF1, ERCC3, LEF1, HRAS, ESRRA, EPRS1, CYP26B1, ID4, KSR1, FKBP4, GCNT2, GFI1, P2RX4, NR3C1, EYA3, PRPS2, PML, SNX16, MACC1, MAPK15, ESCO2, FOXC1, GCHFR, UBC, PBX1, HIC1, ENAH, KDR, PCBD2, GTF2H1, NKAP, FICD, GPBP1L1, POU4F1, EZH2, TFAP2A
Column: cb500018s_si_002.xls-Supplemental_Table_4-Unnamed_89
Caption: cb500018s_si_002.xls

Genes (76): HMG20B, PLAGL1, PHF5A, RAPGEF4, HRAS, SATB1, FOXL2, MAP3K1, PBX4, HMX3, EPHA5, PRPSAP1, ERCC3, DLL4, GLRX2, ERBB4, MAPK6, ESRRB, FGF19, SNX6, FIGN, DAB2, IPPK, NKX2-1, NUP210, NEDD4L, COL2A1, GNA11, EPAS1, HOXD10, HINFP, DMPK, RGMB, DLG4, FLNA, PASK, GTF2IRD2B, SP3, ESR1, EBF4, ENPP1, MAFA, IRAK2, GLI3, UIMC1, FOXQ1, LEF1, PDGFA, FAM120B, FLT3, P2RY1, HTRA1, ERRFI1, PDGFRA, DUSP22, HAT1, GBP1, GTF2B, ERCC5, POU4F1, KLF13, UHRF1, ROBO3, JAG1, TGIF1, IGF1R, ESCO1, PTPA, HOXD13, ITPKA, IFI6, XYLB, MACC1, FGD4, EYA3, RXRA
Column: cb500018s_si_002.xls-Supplemental_Table_4-Unnamed_90
Caption: cb500018s_si_002.xls

Genes (78): GTF3C2, STRN3, LEF1, FGFR3, COMT, PRPSAP2, FKBP4, MAP3K19, POU4F1, POFUT3, KLF13, GLRX2, NUMA1, WNT1, RLF, STIM1, ERCC6, PHF8, IRAK2, KCNH8, ESCO2, LEMD3, ITPKA, DLL4, HYAL2, EZH2, RDH10, ERCC5, E2F1, GNA11, PFKFB1, FOXP1, EPHA3, EDC3, HIP1, PASK, GFM1, ENTPD5, NUP37, IGF1R, HSPA8, ERCC2, FN1, UIMC1, ESCO1, HMX3, EYA3, ROPN1B, EPRS1, GTF2F2, PCBD2, HDAC1, GNMT, MAP4K5, MAPK9, NELFCD, FLT3, HTRA1, PDGFRA, HOXD13, CCNQ, PRAME, HOXA6, SATB2, MAFK, PAWR, IL23R, PTPA, MAFA, ESRRA, NKAP, DNAJC6, DCLRE1A, SOX17, HNRNPF, DMRTA1, FGF19, SALL4
Column: cb500018s_si_002.xls-Supplemental_Table_4-Unnamed_91
Caption: cb500018s_si_002.xls

Genes (76): KATNA1, NUPR1, DPF1, HMG20B, IGF1R, ERCC6, DOT1L, EPHA5, PAX6, PHF5A, FN1, PGF, MAFK, PRAME, VPS72, GPBP1L1, SATB2, GK5, MAK, HOXA6, SOX7, HOXD10, FAM120B, FLT3, RNF187, LEF1, HYAL2, GZF1, NUP42, E4F1, PIM2, SCAP, SYT9, HDAC4, ESRRB, HSPA8, COPS5, ESR1, EGF, FA2H, HTATSF1, PRMT2, EYA3, NKX2-1, LFNG, KDR, PTK2, ILF2, INPP5K, LPAR3, FUT1, FOXP2, GSN, ERBB4, GNPNAT1, HNRNPH3, FGFR3, ESCO2, RPS6KA2, PAWR, FKBP4, DMRTA1, TLE1, PRKAG2, RUNX1T1, FUT8, TBL1XR1, ERCC3, MAPK1, DEF8, EOMES, GTF2H1, ITPKA, MARK2, MAP4K5, PDGFA
Column: cb500018s_si_002.xls-Supplemental_Table_4-Unnamed_92
Caption: cb500018s_si_002.xls

Genes (71): PRKAG2, GNA11, MAK, HOXA6, SCAP, INPP5K, PTK7, EBF4, RELB, GTF2H1, DSP, PDGFRA, WT1, GUCY1A2, ERCC5, HDAC9, KLC3, IQGAP1, FZD4, DUSP16, PHF8, RXRA, ESR1, FOXC1, IGF1R, EPAS1, POFUT3, P2RX4, FOXJ3, PAX6, HTATSF1, MATK, LPAR3, SP3, ILF2, EZH2, TBX6, EPHA7, KATNA1, IGFBP5, ETNK2, CIAO2A, FLNA, FUZ, ETV5, ROR2, TLE4, TBX1, HAT1, PBX1, SFPQ, MAPK15, PAFAH1B1, DNAJC19, PITX3, EGR2, FAM120B, HOXD10, CPEB1, LRP5, GTF2B, PASK, HOXD13, PRKCG, MAPK1, GTF2IRD2B, KCNJ11, HMX3, ERCC2, DERL1, ESRRA
Column: cb500018s_si_002.xls-Supplemental_Table_4-Unnamed_93
Caption: cb500018s_si_002.xls

Genes (73): PBX4, IGFBP5, PRKCG, FZD4, PRMT2, FUT3, KSR1, P2RY1, RABEP2, HOXA6, FOXL2, MAPK15, HOXD10, PAX6, MAPK6, WWP1, KCNJ11, IREB2, EPRS1, TERF2, MAML2, ERCC6, HLCS, GZF1, EGR3, STRN3, SFRP1, PATL2, EPHB4, TCF4, MAFA, EYA3, TRIM24, GPHN, DST, FOXC1, HOXD13, HSPA8, KANK2, FBLN1, FLT3, IRAK2, DOC2A, PBX1, KDR, GTF2F2, FOXJ3, PML, HAT1, MDFIC, ETV6, GBP1, ERCC3, ESRRA, IL23R, FBXL14, LRP5, PLAGL1, ESRRB, CPT1A, HDAC1, DGKH, PIM2, EFNA5, REST, DUSP22, RRN3, SCARB1, PHF5A, GAL, SCUBE1, ILF2, IQGAP1
Column: cb500018s_si_002.xls-Supplemental_Table_4-Unnamed_94
Caption: cb500018s_si_002.xls

Genes (77): POU4F1, IL23R, DIAPH1, FOXP1, HAT1, RGMB, TBL1XR1, KDR, PRMT5, ITPR2, P2RY2, KIF11, FUT8, HTATSF1, PRMT2, SFRP1, TSC22D3, EGF, ESRRB, IREB2, FOXJ3, MAFA, LARGE1, HDAC4, FUBP1, GAS1, GAL, CRHR1, ERBB4, SFRP2, EIF2AK1, KANK2, EYA3, TCF7L1, MAPK1, GFM1, MEF2C, PBX4, HRAS, ESR1, FNDC1, PCBD2, ETV6, MAPK9, HOXD10, HSPA8, EZH2, INPP5B, DPF1, FBN1, ERCC6, PAWR, FBXL2, GTF2F2, KCNIP3, HOXD13, DYNC2LI1, FOXL2, E2F1, TESC, HMG20B, ETV5, PHF8, SCUBE1, MAPK6, RXRA, PBXIP1, ZC3H8, RAF1, FOXC1, HDAC1, MAML2, PITX3, MAP4K5, MEX3B, GTF2H1, IRAK2
Column: cb500018s_si_002.xls-Supplemental_Table_4-Unnamed_95
Caption: cb500018s_si_002.xls

Genes (74): PIM2, MAML2, GAS2L3, FAM120B, DICER1, HUS1, GTPBP2, PRNP, GTF2IRD2B, KEAP1, GALNT11, PRPS2, KCNIP3, TFAP2A, MARK2, TBX6, INPP5B, FOXQ1, SLIT2, ERCC2, ETV5, PRKCG, MAPK9, EYA3, SFRP2, CRK, JAG1, LFNG, EZH2, KANK2, E4F1, ZNF217, DSC3, GAS1, MGLL, PDGFRA, GK5, ETV6, HOXD13, UBB, ERCC6, ESR1, ESRRA, SALL4, MAP3K1, RNGTT, PLAGL1, FOXL2, MDFIC, EGR2, HRAS, HDAC9, SIN3A, FBXL5, HTATSF1, PBXIP1, HDAC1, PASK, PDGFA, RLF, KIF11, KIF26B, EIF3E, INPP5K, PCBD2, PRMT5, TERF2, MAPK1, LEF1, HDAC4, FNDC5, MIER2, HSPA8, FOXP1
Column: cb500018s_si_002.xls-Supplemental_Table_4-Unnamed_96
Caption: cb500018s_si_002.xls

Genes (76): PCGF6, RNF187, PGF, SGPL1, EZH2, PDGFRA, MRTFA, MATK, LEPR, HTATSF1, PSMA3, EIF1, SATB2, KDR, FOXP2, PAX6, FBXO25, INPP5K, GZF1, TFAP2A, KEAP1, MDFIC, GANAB, MAK, IQGAP1, EGF, PRMT2, ROR2, DSP, MAP3K1, CRYM, ELL, GNA11, TCF4, KCNIP3, EYA3, KHSRP, ESRRB, PDGFA, TPCN1, HSPA8, ILF2, FA2H, FBXO43, HDAC9, CCNQ, MORC3, ERCC3, POU4F1, SIRT7, ESRRA, ZNF423, UBC, PITX3, GUCY1A2, SNRPC, GDF5, KIF6, GAS7, HDAC4, FOXC1, FOXP1, MED30, KIF26B, HS2ST1, ESR1, MAP4K5, GCHFR, IGF1R, MARK2, DISP1, FUBP1, HELLS, PRNP, EBF4, PTK2
Column: cb500018s_si_002.xls-Supplemental_Table_4-Unnamed_97
Caption: cb500018s_si_002.xls

Genes (75): ETV6, PLAGL1, GUCY2D, FBXO43, MAP4K5, GFI1, PITX3, IQGAP1, MGLL, UHRF1, IREB2, MATK, MDFIC, PSMA4, ESRRB, PDGFRA, KANK2, ROR2, KSR1, SCAP, FOXP2, HAT1, HTATSF1, GDF5, FOXQ1, MAPK1, FGD4, GNMT, IQSEC1, PTK7, KLF13, MAP3K1, KEAP1, EFNA5, HES2, KHSRP, PSMA3, TPD52, GAR1, ERCC5, HLCS, EIF2AK1, ILF2, ELOF1, PCLO, EZH2, MTMR4, LFNG, GLI3, PCLAF, HYAL2, IRAK2, MLXIPL, FAM120B, PRKCG, TCF7L1, CYP26B1, ZSCAN10, MEF2C, FOXJ3, EHD1, HS3ST3A1, RAF1, KIF6, PDGFA, DUSP22, ESRRA, TGIF1, SMARCA2, GCNT2, SNX6, HDAC9, DIXDC1, PHF5A, SH3PXD2B
Column: cb500018s_si_002.xls-Supplemental_Table_4-Unnamed_98
Caption: cb500018s_si_002.xls

Genes (78): GFM1, HSPA8, PLK4, DAB2, FAR2, FOXL2, GNA11, DYNC2LI1, MAPK1, PDE4C, NELFCD, IQSEC1, PCLAF, SFRP1, IRAK2, PSMB2, POU4F1, LEF1, TPD52L2, FGFR3, ENPP1, KANK2, KLF13, ETV5, FN1, PER1, FAM120B, MEX3B, CCNQ, MIER2, KSR1, ERCC6, HELLS, KHSRP, PSMA4, MNT, ESRRB, DLG4, MAPK15, KTI12, GPHN, GFI1, UIMC1, LPAR3, REST, FBXO9, SLIT2, POFUT3, IGFBP5, MCCC1, SNX6, FZD4, EYA3, HRAS, HADHA, MAP3K19, MUC20, RPS6KA2, PHF5A, NECTIN2, FOXQ1, MTMR4, JOSD2, SPEF2, PHF8, TERF2, GLRX2, INTS8, FOLH1, KCNIP3, ILF2, EGF, EIF6, PRMT2, HDAC1, EIF2AK4, SOX17, HES4
Column: cb500018s_si_002.xls-Supplemental_Table_4-Unnamed_99
Caption: cb500018s_si_002.xls

Genes (78): HBS1L, KANK2, SOX17, LRP5, ESR1, ELANE, DACH2, TIA1, IREB2, TRADD, TBX1, PIM2, HDAC4, HES2, VPS72, PKIG, GEMIN4, MAPK9, PXN, FICD, KLF13, SP3, F11R, MXD1, GAL, GTF2F2, MGLL, E2F1, FOXJ3, RGMB, ENTPD5, MRTFA, MAP4K5, FBXW2, MCM6, IRAK2, LPAR3, PSMB2, PML, KEAP1, MAPK15, HTATSF1, PSMD4, MUC20, LEF1, LARS2, ITPR2, PDGFA, EZH2, PRMT2, FGF19, CCNQ, PCLAF, DLL4, RRN3, TFAP2A, EYA3, EGR2, RYK, HUS1, KDR, FZD4, EIF3E, NEK11, KCNIP3, FUT8, PHF8, FOXP1, GGT7, GNA11, GLG1, FOLH1, GNPNAT1, SFRP2, RAF1, KTI12, INPP5K, HES6
Column: cb500018s_si_002.xls-Supplemental_Table_4-Unnamed_100
Caption: cb500018s_si_002.xls

Genes (75): MYOCD, LARS2, WT1, TGIF1, LRP5, HELLS, DAOA, RAB3GAP1, HES4, IREB2, GAS7, FBXW5, MAP4K5, KEAP1, POU3F2, KANK2, HIC1, FGD4, MDFIC, FOXP2, E4F1, FLNA, GAS1, EOMES, NEK7, PIM2, DMPK, PDGFRA, HDAC9, PSME2, GNMT, GPM6A, GFI1, FUBP1, FUZ, ESRRA, RXRA, FGFR3, GLI3, FOXJ3, MAK, TCF4, LEF1, STRN3, SP3, REST, MACC1, GTPBP2, TIPIN, ELMO1, SIN3A, EIF1, SGK3, EIF5B, PITX3, SOX7, KSR1, MLXIPL, KHSRP, FAM120B, HUS1, ITPR2, MORC3, KLF13, PSMD4, TRIM5, IGF1R, FOXL2, PML, MXI1, EZH2, MAPK1, ITSN1, KCNIP3, RLF
Column: cb500018s_si_002.xls-Supplemental_Table_4-Unnamed_101
Caption: cb500018s_si_002.xls

Genes (75): ENAH, FOXP1, TBL1XR1, FOXC1, MAP3K1, MAPK1, GRB10, RAC1, KCNIP3, FGF19, HELLS, FAM120B, NELFCD, NKX2-1, EPAS1, ITPR2, GUCY1A2, DICER1, KEAP1, POU4F1, RGMB, FOXL2, MACC1, HES6, MAFA, FUT3, UHRF1, NCLN, LARGE1, ELANE, TERF2, PITX3, PLAGL1, GNPNAT1, PCLAF, PDZK1, JAG1, PTBP2, ESRRB, KHSRP, EBF4, GFM1, ILF2, MTMR4, ITSN1, SIRT7, GSN, RNF168, MAK, TLE1, PSME2, FGFR3, EIF2AK1, NACA, FOXQ1, WWP1, FZD4, MYH3, STIL, SALL4, LEF1, GAS2L3, SPEF2, MNT, FGD4, IRAK2, MED30, HINFP, SP3, DOCK5, GFI1, MAPK15, FLNA, HLCS, FOXJ3
Column: cb500018s_si_002.xls-Supplemental_Table_4-Unnamed_102
Caption: cb500018s_si_002.xls

Genes (76): HIP1, HES2, STRN3, STK32B, GUCY2D, KHSRP, EOMES, PCLAF, PTPA, MUC20, ZC3H8, JAG1, GOT2, GTF2H1, FICD, DLG4, HIC1, MAML2, FOXL2, MEF2C, KLF13, NT5C2, CCNQ, KEAP1, JOSD2, NDRG2, FOXP2, FOXJ3, FOXP1, KANK2, PTPRJ, MXD1, MAFK, NCBP2, TIA1, USH1G, FOXQ1, ELL, PTBP2, POU4F1, GRM3, SMARCA2, FOXC1, LEF1, HNRNPF, MYO10, ETV6, MAPK9, FUT8, MAFA, EPRS1, PLAGL1, GAS7, TLE4, MAP3K1, GAS1, SULF2, RDH10, GLI3, HDAC1, JAM3, SATB2, FGFR3, MAP3K19, PPP2R3A, MAPK6, EIF2AK4, FZD4, RLF, TBX1, RNF187, TESC, MACC1, EFNA5, PINK1, DST
Column: cb500018s_si_002.xls-Supplemental_Table_4-Unnamed_103
Caption: cb500018s_si_002.xls

Genes (74): ELOF1, MAFK, KHSRP, DTX2, HMG20B, LHPP, FUBP1, PYDC1, EGF, MXI1, FOXQ1, FOXJ3, KDR, GCHFR, MITF, HINFP, TBX1, VWA2, HAT1, PKIG, FICD, FLNA, KCNIP3, POU4F1, EYA3, MAP3K1, GAS7, NEK11, HES4, TCF4, PRMT2, TIPIN, KLF13, NEDD4L, MAP3K19, MAP4K5, KANK2, GSN, MAFA, GLRX2, TBL1XR1, GPBP1L1, ROR2, SOX17, EPAS1, RNF168, FRRS1, MAPK9, ERBB4, RNF187, FOXL2, HADHA, MYO19, HNRNPH3, STK32C, TRIM24, HDAC4, PTPRJ, SCAP, PRAME, FGL1, TFAP2A, MAK, GAL, FGFR3, KCNJ11, MDFIC, NUDT5, LARGE1, FOXP1, NCOR2, DLL4, EIF3E, ZNF217
Column: cb500018s_si_002.xls-Supplemental_Table_4-Unnamed_104
Caption: cb500018s_si_002.xls

Genes (75): HBS1L, NACA, EIF5B, GAR1, HRAS, RASD1, TCF7L1, DMRTA1, KCNQ1, NGFR, FOXP1, ROR2, MAFK, EZH2, PCLAF, ZNF423, ENPP1, MAPK1, PRTN3, PRKAG2, HES6, FOXL2, TRIM71, MEF2C, RRN3, MRTFA, MARK2, HDAC9, FKBP4, KEAP1, NEK7, GDF5, LOX, RAF1, TBX6, GPBP1L1, OAS1, MAML2, NEDD4L, LARS2, ERCC2, HMX3, RSPO3, PYDC1, KCNMA1, GPHN, TGFBR1, EPHA4, TCF7, STK40, HIP1, PLXNA3, EGR2, TLE1, GZF1, FOXQ1, GAS1, DUSP22, FLNA, MAK, GCNT2, GNA11, FOXC1, SFRP1, WRN, MAP4K5, MYO6, GDE1, LEF1, RNF187, PRMT2, FUBP1, KSR1, SP3, KCNJ11
Column: cb500018s_si_002.xls-Supplemental_Table_4-Unnamed_105
Caption: cb500018s_si_002.xls

Genes (70): ERCC3, NKX2-1, GRB10, STYK1, RTN4RL2, FLNA, HNRNPF, KLF13, PML, E2F1, MACC1, GAR1, MAML2, PRKCG, LEF1, LPAR3, NARS2, MMP15, KCNQ1, RAF1, NFIA, NCBP2, FAM120B, KHSRP, HELLS, LARGE1, EGR3, FUBP1, TEAD2, ZNF423, EOMES, TCF7L1, RASD1, REST, HAT1, TPD52, ZSCAN10, HMG20B, TSC22D3, FOXC1, MLXIPL, MATK, STRN3, KDR, TLE4, GDF5, RRN3, TCF4, PSAP, RBBP8, FOXP2, FOXJ3, GFI1, EPHA5, MAPK15, GNB5, HDAC1, MAPK1, PAFAH1B1, MAK, DPF1, HSD11B1L, FOXP1, GSX2, ROR2, RXRA, ELANE, SFRP2, FKBPL, HIC1
Column: cb500018s_si_002.xls-Supplemental_Table_4-Unnamed_106
Caption: cb500018s_si_002.xls

Genes (66): GNMT, LRRC41, EFNA5, NLGN1, DPM3, FOXL2, LEF1, FLT3, MAPK6, TRIM24, HNRNPH3, FOLH1, MAML2, HOXD10, HSPA4, GEMIN4, RGMB, NFKBIZ, TCF7L1, EPRS1, RBBP8, LGALS3, MAPK1, POM121, TESC, TBL1XR1, HDAC1, REST, SALL4, NT5C2, HINFP, TEAD2, KDR, TGFBR1, GTF2B, MDFIC, GFI1, KSR1, PASK, NAV2, TPD52L2, HES4, FOXJ3, FOXQ1, NCOA6, GIT2, GLG1, PTK2, RRN3, METTL8, RXRA, HLCS, UBB, FOXP2, MAFA, SIN3A, GFM1, ELL, EPAS1, HDAC4, GAR1, PRMT2, PCLAF, ERCC5, MUC20, MAPK15
Column: cb500018s_si_002.xls-Supplemental_Table_4-Unnamed_107
Caption: cb500018s_si_002.xls

Genes (71): HDAC4, TBX1, KLF13, RGMB, ELOF1, KEAP1, FZD4, GEMIN4, MAK, KSR1, NKAP, NUDT5, PRMT5, NEK11, FOXL2, MAFK, GGT7, ERBB4, NR3C1, DSC3, FN1, MAPK9, HES6, FOXQ1, RLF, HIP1, GLI3, HSPA6, TRIM71, HOXA6, LEF1, HDAC9, MYOCD, FOXJ3, ENAH, HNRNPF, REST, SIRT7, FOXC1, SALL4, RXRA, MYO6, EPHA4, MGST2, MAPK1, TESC, ERCC6, TFAP2A, TERF2, LHPP, MAPK6, TRIM5, LSM5, SATB2, PCYT1A, FOXP1, GFI1, HOXD13, RGS3, GTF2F2, MACC1, GNPNAT1, EGF, NCOR2, PPP2R3A, MED30, TLK1, UBC, PTK7, RYK, MDFIC
Column: cb500018s_si_002.xls-Supplemental_Table_4-Unnamed_108
Caption: cb500018s_si_002.xls

Genes (71): GPBP1L1, MACC1, FOXP2, MEF2C, MED30, GTF2H1, ESR1, HINFP, HSPA8, SATB2, ENPP1, UHRF1, NEDD4L, MANBA, OAS1, P2RX4, EPHA5, GFM1, GLI3, MAK, PDE4A, PRNP, LEMD3, TFDP2, NEK5, GABARAPL2, FOXP1, KAT6A, EGR2, MAPK9, HRAS, FOXL2, KIF11, RLF, MARK2, GFI1, TNIK, HOXD10, HMG20B, HNRNPH3, LARGE1, NMI, SMARCA2, FOLH1, ERCC2, GRB10, GNA11, LEF1, MDFIC, MAFA, GCHFR, RNF187, MYOCD, PTPRJ, DUSP16, PRKAG2, FRAT2, LOX, SCAP, HDAC9, GLRX2, UBA2, FZD4, TFAP2A, RGS3, RNF128, GPM6A, TSC22D3, SALL4, HLCS, TCF4
Column: cb500018s_si_002.xls-Supplemental_Table_4-Unnamed_109
Caption: cb500018s_si_002.xls

Genes (70): HRAS, TGFBR1, GSX2, NEK7, LEF1, SCAP, MAP3K1, SOX17, GRM3, PRTN3, RNF187, GLI3, MAPK1, HELLS, UBB, ROR2, FUT8, UIMC1, P2RY1, HSPA8, LEMD3, MATK, FOXQ1, SATB2, GFM1, RNF168, LFNG, NACA, DUSP22, TCF7L1, USH1G, RNF128, NAT1, MIER2, GNPNAT1, TGIF1, HNRNPF, GAS7, HOXD13, TFDP2, MAML2, MARK2, MAFK, NLGN1, ERCC6, NFIA, SFRP1, MED30, FOXP1, PAFAH1B1, HMX3, GRB10, HTATSF1, MAFA, PSMA3, GEMIN4, EOMES, PDE4B, LPAR3, TNK2, EPHA7, NPAT, RAC1, EGR3, MEF2C, ESRRA, GTF2IRD2B, LARGE1, FOXP2, GNA11
Column: cb500018s_si_002.xls-Supplemental_Table_4-Unnamed_110
Caption: cb500018s_si_002.xls

Genes (71): RPL13A, MEF2C, GTF2B, TG, E2F1, MIER2, GPM6A, SP3, FZD4, NLRP7, NELFCD, GTF3C2, LPAR3, HSD11B1L, HTATSF1, GLRX2, SFRP1, TEAD2, RNF168, ESRRB, HSPA8, GZF1, VAPA, IDH2, FOXQ1, GNPTAB, NDST3, GCHFR, MAK, GOT2, FUT1, NRG3, PAWR, MRTFA, SCAP, SEMA3C, PASK, RELB, GLI3, NCBP2, EPAS1, MCM6, GTF2F2, TP53INP2, UBC, ROR2, EPRS1, RRN3, GSN, MACC1, LFNG, HOXD10, MAP4K5, VPS72, SFRP2, MAPK1, MATK, EIF2AK4, ESPN, LRRC41, MCCC1, PSMA4, TPK1, MAFK, PTK2, HES2, GFI1, NPM3, PDE4C, LEF1, NFKBIZ
Column: cb500018s_si_002.xls-Supplemental_Table_4-Unnamed_111
Caption: cb500018s_si_002.xls

Genes (71): MITF, SFRP2, PDE5A, GIT2, ESRRB, MAPK1, GABARAPL2, NR3C1, HYAL2, EPHA4, EPHA3, GSN, GLI3, GLRX2, MDFIC, RPL13A, GFM1, E4F1, GPHN, ELMO1, LIPG, WRN, FUBP1, HSPA4, HOXD13, POFUT3, HAT1, ERBB4, SEMA6A, HUS1, GNA11, TESC, MRTFA, TIA1, RRN3, HTATSF1, MCM6, LPAR3, SIN3A, GTF2F2, NEK11, UHRF1, GZF1, PTPRJ, NCOA6, RXRA, MAK, PCYT1A, TRERF1, REST, WT1, GFI1, PSMB2, MLXIPL, STRN3, TGFBR1, TRIM24, MAML2, GPBP1L1, ETV6, MCCC1, MAFA, GAL, IDH3A, NKAP, SFRP1, LRP5, OAS1, MIER2, GTF2H1, HIC1
Column: cb500018s_si_002.xls-Supplemental_Table_4-Unnamed_112
Caption: cb500018s_si_002.xls

Genes (72): EPHA5, GGT7, ERCC2, HUS1, NEK5, PYDC1, UIMC1, MRTFA, MANBA, MNT, GTF2H1, P2RX4, TFAP2A, GUCY1A2, SALL4, MAPK1, LPAR3, HRAS, PDE4A, TBL1XR1, GPHN, FZD4, HSPA6, ID4, EBF4, HDAC1, HINFP, MLXIPL, MAML2, GAR1, FUT3, RXRA, GSN, ENAH, TXK, SFRP2, NFIA, P2RY1, EPHA4, GNA11, GLI3, MEF2C, ROR2, MORC3, GSX2, WWP1, MAP4K5, PDE6G, HAT1, MAFK, PSMD4, TP53BP2, SIN3A, SFRP1, MCM6, NMI, TIPIN, GAS7, LRP5, HADHA, EXOC4, MAPK15, SIRT7, GAPVD1, EYA3, TRIM24, IGF1R, GNB5, MED30, ZNF423, GLRX2, NR3C2
Column: cb500018s_si_002.xls-Supplemental_Table_4-Unnamed_113
Caption: cb500018s_si_002.xls

Genes (70): TSPAN2, RAB26, SATB1, SALL4, HSPA8, GNMT, RTN1, NKX2-1, MIER2, HYAL2, SIN3A, GFI1, MXD1, P2RY1, GNB5, HBS1L, MEF2C, GTF2B, FUT8, MLXIPL, GAS1, GZF1, MAK, TFDP2, TBX1, GSX2, NPAT, NEK7, GBP1, MAPK1, SMARCA2, HRAS, PSME2, EFNA5, SIRT7, MAP4K5, ZC3H8, MAPK6, MORC3, ILF2, PAWR, PACS1, EZH2, HDAC1, PDE4B, HDAC4, ERCC3, EPHA7, SATB2, IRAK2, MDFIC, MAP3K1, GLRX2, PDGFA, GNG7, VPS72, GTF2IRD2B, MNT, UBB, GLI3, EYA3, XYLB, SFRP2, LRP5, EPHA5, ENPP1, MRAS, TLE1, ZNF862, PDGFRA
Column: cb500018s_si_002.xls-Supplemental_Table_4-Unnamed_114
Caption: cb500018s_si_002.xls

Genes (71): ERCC6, HTATSF1, GNPNAT1, TGFBR1, GNG7, MAML2, RAB2B, GTF3C2, WT1, NPAT, GEMIN4, ID4, ZNF217, MDFIC, GLRX2, UNC45A, SOX17, TCF4, HDAC4, JAG1, HDAC9, MXD1, GAS7, MRAS, INTS8, PDGFRA, MYH3, GDF5, PAX6, EPHB4, EPAS1, TLE4, NPM3, SATB1, HSPA8, PTBP2, GNMT, MBNL1, MAPK1, GZF1, PDE4C, MUC20, MAP4K5, MAPK9, P2RY2, HDAC1, RUNX1T1, SIRT7, MIER2, MXI1, MNT, PFKFB1, SGPL1, GALNT11, MRTFA, MAFA, INPP5K, MED30, IPPK, EPHA7, EGF, GTF2B, SCAP, UBC, NOP2, PAFAH1B1, FA2H, EZH2, GIT2, SATB2, SMARCA2
Column: cb500018s_si_002.xls-Supplemental_Table_4-Unnamed_115
Caption: cb500018s_si_002.xls

Genes (67): HDAC9, IDH2, MXI1, JOSD2, WWP1, RAB5C, SP3, EPRS1, MTRR, MLXIPL, PBRM1, PBX1, F11R, GLI3, ERBB4, PDE5A, GZF1, EPHA3, GNMT, MYO6, NELFCD, GANAB, GOT2, MRTFA, MEF2C, MAPK1, SCARB1, HTRA1, FAM120B, UHRF1, MAFK, GFI1, PFKFB3, SIAH1, SOAT1, TCF7L1, MXD1, SMARCA2, NR3C1, SATB2, NT5C2, GPBP1L1, GTF2F2, HYAL2, IGF1R, WT1, HBQ1, EGR2, RXRA, HDAC4, SFPQ, NACA, PIGU, PTPRJ, TRIM24, GNA11, ZNF423, KANK2, PASK, MYH3, SCAP, GNPNAT1, IRAK2, HELLS, MDFIC, MYO10, ERRFI1
Column: cb500018s_si_002.xls-Supplemental_Table_4-Unnamed_116; cb500018s_si_002.xls-Supplemental_Table_4-Unnamed_116
Caption: cb500018s_si_002.xls

Genes (73): RYK, MXI1, PYDC1, MYO19, MCM6, INPP5K, GCNT2, EIF1, PBX1, MED30, GTF2H1, NR3C2, EPHA5, SOX17, PDE6G, MYH3, STRN3, GNA11, MNT, HIC1, ZC3H8, SLC11A2, MGST2, YAP1, JAG1, RAC1, MARK2, PCNA, MAPK15, PIK3R2, OAS1, ESCO1, NRG3, ERCC2, SKIC8, TEAD2, ID4, MGLL, HAT1, MEF2C, GRB10, GLRX2, FA2H, HELLS, MLXIPL, HDAC9, SFPQ, SFRP1, FOLH1, HES2, ZSCAN10, ITPKA, NCBP2, KCNIP3, TRIM71, MYOCD, PICK1, GLG1, KDR, MYO10, MAP3K1, IDH3A, PDGFRA, GPBP1L1, GRM3, GNB5, TP53INP2, GFM1, ERBB4, NACA, HUS1, SCARB1, HDAC4
Column: cb500018s_si_002.xls-Supplemental_Table_4-Unnamed_117
Caption: cb500018s_si_002.xls

Genes (70): NCOA6, PDK1, SFRP1, HES2, MYO10, NCBP2, HES4, EPHA7, TESC, HDAC9, HELLS, MDFIC, SATB1, NRBF2, HDAC1, KANK2, ERCC2, RAF1, GRB10, GPHN, ZDHHC21, SFRP2, GLI3, RASD1, NACA, IQGAP1, PBX4, FOXC1, SP3, MAPK1, MYO19, EIF2AK1, MATK, GNMT, GSX2, OXCT1, GNB5, GTF2B, KEAP1, MGLL, PCOLCE2, FBLN1, MRPL2, SLC12A2, KSR1, MTMR4, ERCC3, MAPK6, MYO6, TBL1XR1, PIGO, ZNF217, GTF2IRD2B, ILF2, HYAL2, GNG7, GRM3, MIER2, NUPR1, TRERF1, IGF1R, KATNA1, MNT, PDGFRA, PIM2, MEF2C, WNT1, HINFP, ESCO2, TSC22D3
Column: cb500018s_si_002.xls-Supplemental_Table_4-Unnamed_118
Caption: cb500018s_si_002.xls

Genes (70): MIER2, ERRFI1, NCOA6, PINK1, KCNJ11, MYO6, MDFIC, PFKFB1, ID4, WT1, P2RY1, ZNF423, TRIM24, SCUBE1, HES6, MEF2C, JAG1, MUC20, SLIT2, SIN3A, PAWR, RBBP8, PIGU, L2HGDH, GNPNAT1, RAPGEF4, PARP10, EPHB4, GNG7, ERCC3, GPBP1L1, NCOR2, MRPL22, NCBP2, HES2, GRM3, P2RX4, TBX1, PDE5A, PCF11, HIC1, HMX3, GTF3C2, GLRX2, HEPHL1, UBB, MED30, MRTFA, STRN3, MXD1, ESR1, FBXW5, GTF2B, EIF2AK4, MTMR4, MAPK9, SFRP2, ILF2, KHSRP, GTF2F2, MYO19, TFAP2A, INPP5K, FOXJ3, NARS2, HIP1, PDK2, GSX2, KCNH8, HDAC4
Column: cb500018s_si_002.xls-Supplemental_Table_4-Unnamed_119
Caption: cb500018s_si_002.xls

Paper: PMC4076021 (part 3 of 6)
